Paper: PMC12520974 (part 3 of 3)
Source: Rummagene, which extracts columns of genes from supplementary tables. Genes are given as human symbols even where the study used another organism, and not in the table's order.

Column: 44161_2025_709_MOESM2_ESM.xlsx-Fig_6c-Fig_6c_Differentially_expressed_genes_used_in_the_heatmap_for_each_non-ischemic_vs_PAD_mural_cell_comparison
Genes (761): A2M, ABCA6, ABCA8, ABCA9, ABCC9, ABI2, ABTB1, ACKR3, ACTA2, ACTC1, ACTG2, ACTN1, ACTN2, ADA, ADAMTS1, ADAMTS4, ADAMTS5, ADAMTS9, ADAMTSL3, ADAP2, ADARB1, ADCY3, ADGRA2, ADGRF5, ADH1B, ADIRF, ADISSP, ADRA2B, AGAP2, AGTR1, AIF1L, AKAP1, AKAP12, AKAP13, ALDH16A1, ALDH1A1, ALDOA, ALKAL2, AMOTL2, AMPD1, ANGPTL4, ANKRD2, ANKRD29, ANO1, ANXA6, AOC3, APOBEC2, APOE, APOLD1, APP, ARHGAP1, ARHGAP10, ARHGAP24, ARHGAP29, ARHGDIB, ARHGEF17, ARID5A, ARID5B, ARL6IP1, ASAH1, ASPN, ATF3, ATF4, ATP1A2, ATP1B2, ATP5F1B, AXL, B2M, B3GNT2, BCAM, BGN, BHLHE40, BIN1, BMP1, BMP5, BRD2, BSG, BST2, BTG1, C12orf75, C1QTNF1, C1QTNF2, C1R, C1S, C1orf56, C3, CA3, CALD1, CAMK2N1, CAP2, CASQ2, CAT, CAV1, CAVIN2, CAVIN3, CBLN1, CBX6, CCDC184, CCDC3, CCDC71L, CCDC80, CCDC86, CCL2, CCL4, CCN5, CCND1, CD36, CD38, CD40, CD59, CD63, CD74, CD81, CDH6, CDH8, CDKN1A, CDS2, CEBPB, CEBPD, CERS6, CH25H, CHCHD10, CHORDC1, CHURC1, CKM, CLEC14A, CLIC4, CLMN, CLTB, CLU, CLVS2, CMYA5, CNN1, CNN3, COBLL1, COL12A1, COL14A1, COL1A1, COL1A2, COL4A1, COL5A3, COL6A2, COQ10B, COX4I2, COX5B, COX6A1, COX6A2, COX7A1, COXFA4, COXFA4L2, CPE, CPM, CREBRF, CRIM1, CRIP1, CRTC3, CRYAB, CSPG4, CSRNP1, CSRP1, CSRP2, CSRP3, CTDSP2, CTNNB1, CXCL14, CYB5R3, CYCS, CYGB, CYP4X1, DAAM2, DBI, DBP, DCBLD1, DCLK3, DCN, DDIT3, DDIT4, DDIT4L, DDR2, DDX17, DDX21, DDX3Y, DES, DGKG, DGKH, DKK3, DLC1, DLX5, DMPK, DNAJA1, DNAJB1, DNAJB4, DNAJB9, DNAJC27, DOCK8, DOCK9, DPYSL2, DTX3, DUSP1, DYNLT1, EBF1, ECM1, ECM2, ECRG4, EDIL3, EDNRA, EEF1A2, EEF1B2, EFHD1, EGFLAM, EHD2, EIF2S3, EIF4A2, EIF4A3, EIF5A, EIF5B, ELL2, ELN, EMCN, ENO3, ENPP1, ENTPD3, EPAS1, EPB41L1, EPB41L2, EPHX1, EPS8, ERICH1, ESAM, F10, F2R, FABP5, FAM162B, FAM168A, FBLN1, FBN1, FBXO32, FGF7, FHL1, FHL5, FIBIN, FIGN, FILIP1, FKBP5, FLNA, FLT1, FN1, FNBP1L, FOS, FOSB, FOSL2, FOXC1, FOXN3, FOXP1, FOXS1, FRMD3, FRZB, FTH1, FXYD1, FXYD6, FZD4, GABRB2, GADD45G, GAMT, GAPDH, GAS6, GFRA1, GGT5, GJA4, GJC1, GLA, GLDN, GLUL, GNAI1, GNG11, GPCPD1, GPER1, GPI, GPRC5B, GPRC5C, GPRIN3, GPX3, GRIP2, GRK5, GRN, GSN, GSTK1, GUCY1A1, GUCY1A2, GUCY1B1, GUK1, H1-0, H1-10, H1-3, H2AZ1, HCFC1R1, HERPUD1, HES1, HES4, HGF, HIC1, HIGD1B, HIPK2, HLA-A, HLA-B, HLA-C, HLA-DPA1, HLA-DRA, HLA-DRB1, HLA-DRB5, HLA-E, HLA-F, HMGB1, HMGN3, HNRNPA0, HNRNPH1, HNRNPU, HP1BP3, HRC, HSP90AA1, HSP90AB1, HSPA1A, HSPA1B, HSPA8, HSPB1, HSPB6, HSPB7, HSPB8, HSPE1, HVCN1, ID1, ID3, IER2, IER5L, IFI27, IFIT3, IFITM1, IFITM2, IFITM3, IFRD1, IGFBP2, IGFBP4, IGFBP5, IGFBP7, IL32, IL34, IL6, IL6R, IL6ST, IMPA2, INMT, INSR, IQSEC1, IRF1, IRF2BPL, ISYNA1, ITGA1, ITGA7, ITGA8, ITGB1, ITGB1BP1, ITM2B, ITM2C, JADE1, JAG1, JAK1, JMJD1C, JUN, JUNB, KCNJ8, KIAA0232, KLF10, KLF11, KLF2, KLF6, KLHL23, KLHL24, KLHL41, KTN1, LAMB2, LAMP1, LAPTM4A, LDB2, LDHA, LGALS1, LGALS3, LGI4, LHFPL6, LIMS1, LMO4, LMOD1, LMOD2, LPL, LRP1, LRRC32, LRRC8C, LSP1, LTBP1, LTBP4, LY6E, MAGED2, MAGI2, MAMDC2, MAOA, MAP1LC3A, MAP3K20, MAP3K7CL, MARCKS, MB, MBNL2, MCL1, MDK, MEF2C, MFGE8, MGMT, MGP, MIF, MOB2, MPRIP, MRPS6, MT-ATP6, MT-ATP8, MT-CO1, MT-CO2, MT-CO3, MT-ND1, MT-ND3, MT-ND4, MT-ND4L, MT-ND5, MT-ND6, MT1A, MT1E, MT1F, MT1M, MT1X, MT2A, MTHFD2, MUC3A, MXRA8, MYADM, MYBPC1, MYC, MYF6, MYH11, MYH2, MYH7, MYL1, MYL11, MYL12A, MYL2, MYL3, MYL6B, MYO1B, MYOCD, MYOF, MYOT, MYOZ1, N4BP2L2, NAMPT, NBL1, NDRG2, NDUFA13, NEB, NET1, NEURL1B, NEXN, NFASC, NFIX, NFKBIA, NHERF2, NID1, NNMT, NOTCH3, NPNT, NPTN, NPY1R, NR1D2, NR2F2, NR4A1, NR4A2, NRAP, NRARP, NREP, NRGN, NRIP2, NRP1, NSA2, NTRK2, NTRK3, OAZ2, OLFML2A, OR51E1, OSMR, P2RY14, PABPC1, PACSIN2, PAG1, PBXIP1, PCBP2, PCDH17, PCYOX1, PDE4DIP, PDE7B, PDGFB, PDGFRB, PDK4, PDLIM2, PDLIM5, PDZD2, PEAR1, PELI1, PET100, PFDN5, PGAM1, PGAM2, PGRMC1, PHACTR2, PHLDA1, PHLDA2, PIK3IP1, PKIA, PKIG, PLA2G2A, PLCB4, PLCE1, PLCG2, PLCL1, PLN, PLOD1, PLXDC1, PMEPA1, PNRC1, PPDPFL, PPP1R12B, PPP1R14B, PPP1R15A, PPP1R1A, PPP1R27, PPP1R3B, PRDX1, PREX2, PROCR, PRRG4, PRSS23, PRUNE2, PRXL2A, PTGDR2, PTGES3, PTGS2, PTMS, PTN, PTP4A3, PTPRK, PWWP3A, QPRT, RABAC1, RAMP1, RAPGEF5, RAPH1, RASD2, RASL11A, RASSF4, RBM6, RCSD1, RERGL, RFTN1, RGCC, RGS16, RGS5, RHOQ, RIMS1, RIPOR3, RNASE1, RND3, RNF152, RRAD, RRAS, RSRP1, S100A1, S100A10, S100A11, S100A4, S100A8, S100A9, S1PR3, SAMHD1, SARAF, SASH1, SCN3A, SCN4B, SCN7A, SDHD, SELENBP1, SELENOM, SELENOP, SELENOW, SEM1, SEMA5A, SEPHS2, SEPTIN11, SEPTIN2, SEPTIN4, SEPTIN7, SERINC3, SERPINH1, SERPINI1, SERTAD1, SERTAD3, SEZ6L2, SFRP2, SGCA, SGIP1, SH3RF1, SIGIRR, SLC12A2, SLC16A12, SLC25A4, SLC25A5, SLC2A3, SLC38A11, SLC38A2, SLC40A1, SLC43A3, SLC44A1, SLC4A11, SLC5A3, SLC6A1, SLC7A2, SLC8A1, SLIT3, SLMAP, SLX9, SMPDL3A, SMPX, SMTN, SNCG, SNRK, SNX31, SOD2, SOD3, SORBS1, SORBS2, SOX4, SPARC, SPARCL1, SPATS2L, SPRED1, SPRY1, SPRY2, SPRY4, SPSB3, SPTBN1, SRSF5, SSR4, ST3GAL5, STAC3, STRIT1, STX3, SVIL, SYNE2, SYNGR2, SYNM, SYNPO, SYNPO2, SYPL1, TAGLN, TAGLN2, TBX2, TBX3, TCAP, TCEA3, TCEAL3, TCF4, TCIM, TECR, TES, TESC, TGFBI, TGM2, THBS1, THBS4, TIMP1, TIMP3, TIMP4, TINAGL1, TIPARP, TIPE1, TLCD2, TLE1, TLN1, TLR5, TMC6, TMEM109, TMEM273, TMEM50A, TMEM51, TMEM59, TMSB10, TNC, TNFAIP3, TNFRSF21, TNNC1, TNNC2, TNNI1, TNNI2, TNNT1, TNRC6B, TNS3, TOMM7, TP53INP2, TPI1, TPM1, TPM2, TPM3, TPM4, TPPP3, TPT1, TRDN, TRIB2, TSC22D1, TSC22D3, TSHZ2, TSPAN15, TSPAN4, TTN, TUBA1A, TUBA1C, TUBB, TUBB4B, TXLNB, TXNIP, UBA2, UBB, UBC, UQCRB, UQCRH, USP2, VASN, VCAN, VCL, VDAC1, VIM, VMP1, VSTM4, WFDC1, WNT6, XIRP2, YBX1, YBX3, YPEL3, YWHAB, ZBTB20, ZEB1, ZEB2, ZFAND5, ZFP36, ZFP36L1, ZFP36L2, ZMIZ1, ZNF385D
